Paper: PMC7956943
Gene lists read by software from the paper's tables and supplementary files (Rummagene). Names were converted to human gene symbols, whatever the organism studied; row order is not kept.

Column: Table_2.xlsx-Sheet1-Cytokine
Caption: of change in each disease. We closed the curation on March 06, 2020 (See **Supplementary Table 2**)  Click here for additional data file
Genes (69): CCL22, CCL19, CXCL9, IL18, IL5, CCL24, CCL25, CCL17, CXCL12, CCL21, TNFSF11, MIF, IL7, CCL1, CXCL14, CXCL1, CXCL8, OSM, TNFSF14, CXCL5, CXCL13, CX3CL1, CCL23, TNF, PF4, CCL14, CCL27, XCL2, KITLG, CXCL2, TNFSF10, TNFSF13B, FASLG, TNFSF12, CXCL6, CCL7, CCL11, CCL26, IL6, CCL2, XCL1, IL15, LIF, IL4, CCL5, IL13, CCL4, CCL13, CXCL3, IL3, TNFSF8, TNFSF18, CCL8, CCL18, IL9, HGF, IL17A, CD40LG, CCL15, CCL20, PPBP, IL2, CXCL10, CCL16, IL10, IL11, CD70, CXCL11, CCL3

Column: Table_1.xlsx-Sheet1-Cytokine
Caption: initially-collected studies, only 38 were retained as they matched our criteria (See Methods section; **Supplementary Table 1**)  Click here for additional data file
Genes (26): IL15, IL9, CCL2, MIF, CCL8, HGF, CXCL2, IL4, CXCL9, CXCL11, CXCL1, TNF, IL18, IL13, IL6, IL10, KITLG, IL17A, CCL3, CXCL10, CCL5, IL7, CXCL8, IL2, CCL4, IL5
